Paper: PMC8967172
Source: Rummagene, which extracts columns of genes from supplementary tables. Genes are given as human symbols even where the study used another organism, and not in the table's order.

Column: DataSheet1.docx-1-Gene; DataSheet1.docx-2-Gene
Caption: Click here for additional data file
Genes (10): RCAN2 SLC25A30 CRELD2 SACK1F C8A SMPD3 SERPINE2 HSPA1B SUSD4 SDR9C7
